Paper: PMC4988698
Gene lists read by software from the paper's tables and supplementary files (Rummagene). Names were converted to human gene symbols, whatever the organism studied; row order is not kept.

Column: pone.0160600.s003.docx-0-Gene_Symbol
Caption: 255 annotated genes, among them 196 up-, but only 59 down-regulated, fulfilled these criteria (**S3 Table**)  List of differentially expressed transcripts between samples of the HS and PF group.(DOCX)  Click here for additional data file
Genes (226): AAK1 ABCC4 ABR ACE2 ADAMTSL1 ADCY6 AHCYL1 AHR ALAD ALCAM ANGPTL6 ARHGAP10 ARHGAP18 ARL4C ASAP1 ATP11C ATP8A1 B3GALT2 BHLHE40 BMAL1 BRWD1 CA5B CA8 CABYR CACNB3 CAMK1D CAMKK2 CCDC141 CCDC8 CCL8 CCNG2 CDC14A CDC40 CDO1 CEP192 CEP76 CFLAR CHST11 CHTF8 CMBL COL18A1 CORO1A CPPED1 CPT1C CRELD1 CRHBP CRLS1 CRYBB1 CSDC2 CYP26B1 CYP4F2 CYP4F3 DENND5B DENND6A DGKH DOCK11 DUSP11 EDEM2 EMILIN2 EMP2 EP400 EPHX2 ERCC6L2 FAM228B FAM47E FAT1 FNDC3A FST FXYD6 GABRE GABRG3 GBP4 GCNA GET1 GJC1 GK GK5 GLIS3 GNG12 GPC4 GPD2 GPR75 H1-2 HAS3 HMCN1 HS3ST5 HSPA12A HTATSF1 HYAL1 IFI27 IFI6 IFIT1 IL18 IL7R ING2 INTS6L ITGB5 JAG1 JDP2 KANSL2 KATNBL1 KBTBD7 KCNJ13 KCNJ2 KCTD1 KCTD20 KIAA0319L KIF13B KLHL15 KLHL36 KLHL7 LARGE1 LPIN1 LRIG3 LSAMP MAMLD1 MAP2K1 MARCHF3 MASP1 MED25 MICAL2 MICAL3 MRPS6 MX1 MYBL1 MYO10 MYO9B NABP1 NBEAL2 NIPAL3 NOSTRIN NPAS2 NPR1 NR1H4 NRK NT5C2 NUP210L NYNRIN OLFML3 OLR1 OR1I1 OSBPL10 PAK1 PAQR8 PARM1 PDGFB PDGFC PGAP2 PIK3C2A PLCB4 PLCD4 PLEKHA7 PLEKHG1 POLR1D PRDM1 PRELID2 PRKAB2 PRKACB PRKD1 PROX1 PRPSAP1 PSTPIP2 PTCH1 PTPN4 RASL11B RBM24 RBSN RCAN3 REV3L RGS1 RHOBTB1 RIPOR2 RNASE10 RNF103 RNF213 RPL39 RPSA SAMD12 SAMHD1 SCML1 SECTM1 SEMA3G SIAE SLC11A2 SLC27A1 SLC27A3 SLC29A2 SLC30A10 SLC35E2B SLC35G1 SLC5A5 SLC9A6 SLC9B2 SMPD3 SQSTM1 SS18 STYXL1 SV2A SYBU TAF4B TANC1 TBC1D8 TCAF2 TFF2 TIFA TIMM22 TM9SF2 TMEM140 TMEM243 TNIK TNS3 TPM3 TRAPPC11 TRPM3 TSPYL5 TTC39C TTC9C UBE2Q2 UBXN7 UGCG USP10 USP53 VPS72 WASF1 XXYLT1 ZWILCH

Column: pone.0160600.s001.docx-0-Gene_Symbol
Caption: quantitative real-time PCR (qPCR) with SensiFastTM SYBR No-ROX (Bioline, Luckenwalde, Germany) and gene-specific primers (**S1 Table**)  Primers used for quantitative real-time PCR (qPCR).(DOCX)  Click here for additional data file
Genes (23): ADCY6 B2M BHLHE40 CRHBP FST GAPDH GK GNG12 HAS3 HMBS HPRT1 IFIT1 MAP2K1 MX1 PDGFC PIK3C2A PLCD4 PRKACB PRKD1 RPLP0 RPS18 SLC27A1 TBP
